Paper: PMC10528288
Source: Rummagene, which extracts columns of genes from supplementary tables. Genes are given as human symbols even where the study used another organism, and not in the table's order.

Column: cimb-45-00475.nxml--Gene
Caption: which show the list of genes included, is available as a supplement (Figure S1). **Table 2**  List of genes whose expression is modified by treatment with ouabain 10 nmol/L, as revealed by mRNA-seqMYDGFTM2D1DCDXDCXRFHMRPL39UBE4BMTMR4UBTFMYO9A
Genes (9): DCXR, FH, MRPL39, MTMR4, MYDGF, MYO9A, TM2D1, UBE4B, UBTF
